Paper: PMC10545847
Gene lists read by software from the paper's tables and supplementary files (Rummagene). Names were converted to human gene symbols, whatever the organism studied; row order is not kept.

Column: fendo-14-1198475.nxml--Primer
Caption: the blank group. Each assay included the testing of each sample in triplicate and **Table 1**  List of primersGAPDHReverseBMPBGPRUNX2OPGALPRANKLTRAP
Genes (5): GAPDH RUNX2 TNFRSF11B TNFSF11 TRAP
